Source: Rummagene, which extracts columns of genes from supplementary tables. Genes are given as human symbols even where the study used another organism, and not in the table's order.

Genes (13): WT1, NCOR1, NPM1, DNMT3A, FANCA, CEBPA, YLPM1, TET2, NUP214, IDH2, BCOR, RUNX1, ZNF318
Column: ijms-25-11646.nxml-Table_3-Gene; ijms-25-11646.nxml-Table_4-Gene

Paper: PMC11545844
